Paper: PMC11885512
Gene lists read by software from the paper's tables and supplementary files (Rummagene). Names were converted to human gene symbols, whatever the organism studied; row order is not kept.

Column: Datasheet1.pdf-0-Genes
Genes (9): ALOX5, CP, CXCL9, FOS, HBB, LOX, NKG7, OGN, SELL
